Paper: PMC7022285
Gene lists read by software from the paper's tables and supplementary files (Rummagene). Names were converted to human gene symbols, whatever the organism studied; row order is not kept.

Column: biomolecules-10-00113.nxml--Gene_alias
Genes (11): AR, FSHR, CYP19A1, APCS, FST, HSPB1, ESR1, UCHL1, GREM1, LHCGR, HSD17B1
